Paper: PMC8669318
Source: Rummagene, which extracts columns of genes from supplementary tables. Genes are given as human symbols even where the study used another organism, and not in the table's order.

Column: main.nxml--Name
Caption: TP53, SOD1, VCP indicating that these proteins were the key mediators of the modules (**Table 3**)  The botteleneck-hub and their interaction strength with modules. The bold highlighted proteins selected as top bottleneck-hubs serve as the backbone of the ALS-PPINCDC5LSNW1TP53NEK4HSP90AA1SOD1EGFRDLDVCPARPDHA1ATXN1PSEN1DISC1APPSQSTM1HTT
Genes (19): APP AR ATXN1 CDC5L DISC1 DLD DLST EGFR EP300 HSP90AA1 HTT NEK4 PDHA1 PSEN1 SNW1 SOD1 SQSTM1 TP53 VCP

Column: main.nxml--Name_1
Genes (19): APP AR ATXN1 CDC5L DISC1 DLD EGFR HSP90AA1 HTT MAPT NEK4 PARK7 PDHA1 PSEN1 SNW1 SOD1 SQSTM1 TP53 VCP

Column: main.nxml--Name_of_bottleneck-hubs
Genes (17): APP AR ATXN1 CDC5L DISC1 DLD EGFR HSP90AA1 HTT NEK4 PDHA1 PSEN1 SNW1 SOD1 SQSTM1 TP53 VCP

Column: mmc1.xlsx-Value_of_all_nodes-Name
Caption: Supplementary Table 1: The values of all the six topological properties of all the nodes (1949) forming ALS-PPIN
Genes (1947): A2M AARS2 AASDHPPT AATF ABCA1 ABCB7 ABL1 ABL2 ACAD9 ACADM ACAT1 ACE ACE2 ACO2 ACOT7 ACTB ACTBL2 ACTC1 ACTL6B ACTN1 ACTN4 ACTR10 ACTR1A ACTR1B ADAMTS1 ADAR ADRM1 AEN AGO2 AGRN AGT AHCYL1 AHSG AK2 AK3 AKT1 AKTIP ALB ALDH7A1 ALDOA ALDOB ALDOC ALG2 ALS2 AMBRA1 AMFR ANG ANK1 ANKRD13A ANKRD28 ANKZF1 ANP32A ANXA1 ANXA11 ANXA2 ANXA7 AP2M1 AP3D1 AP5M1 APBA1 APBA3 APEX1 APH1A APH1B API5 APLP1 APLP2 APOA1 APOB APOE APP APPL1 APRT AR ARF1 ARF4 ARFGAP3 ARG1 ARHGEF15 ARHGEF28 ARL1 ARNT ARPC4 ASH2L ASPSCR1 ASXL1 ATAD3A ATAD3B ATG13 ATG16L1 ATG5 ATIC ATL1 ATP13A1 ATP1A1 ATP2A2 ATP6V1A ATP6V1B1 ATRN ATXN1 ATXN1L ATXN2 ATXN3 AUP1 AURKA AURKB AZI2 B2M BAALC BACH2 BAG1 BAG2 BAG3 BAG6 BAIAP2 BANF1 BARD1 BASP1 BBOX1 BBS1 BBS4 BCAP31 BCAR1 BCL11B BCL2 BCL2L1 BCL2L11 BCL2L13 BCL6 BCL6B BCL7C BCLAF1 BCOR BDKRB2 BECN1 BET1 BICD2 BIN1 BIRC6 BLM BLOC1S6 BLTP3B BNIP1 BNIP3 BNIP3L BOLA2 BRCA1 BRD3 BRD4 BRSK1 BRSK2 BTBD2 BTNL8 BTRC BUB3 BYSL BZW1 C22orf39 C4A C9 C9orf72 CACNA1C CACUL1 CALCOCO2 CALD1 CALM1 CALM2 CALM3 CAMK2A CAMK2B CANX CAPN1 CAPN10 CAPN2 CAPRIN1 CAPZA1 CAPZA2 CAPZB CASP3 CASP6 CASP7 CASP8 CASP9 CASR CAT CAV1 CBFB CBL CBX5 CC2D1B CCAR1 CCAR2 CCNA2 CCNB1 CCNB2 CCND1 CCND3 CCNE1 CCNF CCNH CCNK CCP110 CCS CCT2 CCT5 CCT7 CCT8 CD226 CD3D CD44 CD68 CD81 CD96 CDC123 CDC16 CDC20 CDC23 CDC25A CDC25B CDC25C CDC37 CDC42 CDC5L CDC6 CDH1 CDH13 CDH2 CDH5 CDIP1 CDK1 CDK11B CDK2 CDK5 CDK6 CDK7 CDK9 CDKN1A CDKN2A CEBPA CEBPB CELF1 CENPA CENPB CEP104 CEP170 CEP250 CEP290 CEP57 CEP76 CEP85 CFL1 CFTR CHCHD2 CHDH CHEK1 CHGB CHMP1A CHMP2B CHORDC1 CHRNA7 CHTOP CIC CISD1 CIT CKAP4 CKB CLCN2 CLDN17 CLGN CLIP1 CLK1 CLN6 CLPP CLTA CLU CNOT7 CNTF CNTFR CNTRL COG3 COG4 COG6 COG7 COIL COL18A1 COL4A2 COL4A5 COL8A1 COLGALT2 COMMD1 COPA COPG1 COPS2 COPS5 COQ5 CORO1C CORO2A COX15 COX4I1 COXFA4 CPNE6 CPSF6 CPSF7 CREB3 CREB3L1 CREB3L2 CREBBP CREBZF CREM CRIP2 CRK CRMP1 CRTAP CRY2 CRYAA CRYAB CRYBB1 CRYGC CRYM CRYZ CS CSF2RB CSNK1A1 CSNK1D CSNK1G2 CSNK1G3 CSNK2A1 CSNK2B CST3 CSTB CSTF1 CTBP1 CTDSP2 CTNNB1 CTNND1 CTNND2 CTSB CTSD CTSO CUL1 CUL2 CUL3 CUL4A CUL5 CUTA CX3CL1 CX3CR1 CYB5A CYLD CYP2C8 CYP2D6 CYP51A1 DAO DAOA DAPK3 DAXX DAZAP1 DBN1 DCAF6 DCAF7 DCC DCK DCTN1 DCTN2 DCTN3 DCTN4 DCTN6 DDB1 DDB2 DDIAS DDIT3 DDOST DDX1 DDX17 DDX19B DDX20 DDX21 DDX23 DDX39B DDX3X DDX42 DDX5 DDX6 DEGS1 DERL1 DERL2 DES DGCR8 DHCR24 DHX36 DHX38 DHX9 DIABLO DIAPH3 DISC1 DIXDC1 DKC1 DLD DLG1 DLG2 DLG3 DLG4 DLK1 DLST DNAJA1 DNAJA2 DNAJB11 DNAJB12 DNAJB2 DNAJB6 DNAJC7 DNER DNM1L DNM2 DOCK7 DPF2 DPP6 DROSHA DSG2 DSP DSTN DTNBP1 DTX4 DUS2 DUSP10 DUSP14 DUSP16 DUSP18 DUSP23 DUSP6 DUT DUX4 DVL2 DYNC1H1 DYNC1I1 DYNC1I2 DYNC1LI1 DYNC1LI2 DYNC2LI1 DYNLL1 DYNLRB1 DYNLT1 DYRK1A DYRK2 DZIP3 E2F1 E2F2 E2F3 E2F4 E2F7 ECE1 EDEM1 EDEM3 EEA1 EEF1A1 EEF1B2 EEF1D EEF1G EEF2 EFCAB6 EFEMP1 EFEMP2 EFHD1 EFNA1 EFNA2 EFNB3 EFTUD2 EGFR EGLN3 EGR1 EIF1AX EIF1AY EIF2B2 EIF2S1 EIF3A EIF3B EIF3D EIF3E EIF3G EIF3H EIF3I EIF4A3 EIF4E EIF4E2 EIF4G1 EIF6 ELAVL1 ELAVL4 ELF3 ELP2 ELP3 EMC1 EMC2 EMC3 EMC4 EMC7 EMC8 EMD ENC1 ENO1 ENO3 ENSA ENY2 EP300 EPB41 EPB41L3 EPDR1 EPHA4 EPHA7 EPSTI1 ERBB2 ERBB3 ERBB4 ERCC3 ERCC6 ERCC8 EREG ERG ERLIN1 ERLIN2 ERN1 ESR1 ESRP1 ESRRA ESYT1 ETFB ETS1 EVL EWSR1 EXOC2 EXOSC10 EXOSC6 EXOSC9 EXT2 EZH2 FA2H FADD FADS1 FADS2 FAF1 FAF2 FAM120A FAM168A FAM76B FAR1 FBL FBN2 FBP1 FBXL2 FBXL5 FBXO11 FBXO2 FBXO6 FBXW11 FBXW7 FCGR2A FDPS FEN1 FEZ1 FGB FGFR1 FGFR2 FGFR3 FGFR4 FGGY FH FHL2 FHOD3 FIG4 FIS1 FKBP3 FKBP4 FKBP5 FKBP8 FLI1 FLII FLNA FLNB FLOT1 FLOT2 FLT1 FLT4 FMNL1 FMR1 FN1 FNDC3B FOS FOXA1 FOXB1 FOXL1 FOXO3 FOXP3 FRS2 FRS3 FUBP1 FUNDC1 FUS FXR1 FXR2 FYN G3BP1 GABARAP GABARAPL1 GABARAPL2 GADD45A GANAB GAPDH GAR1 GART GATAD1 GBF1 GBP2 GCA GCDH GDI1 GEMIN2 GEMIN4 GEMIN5 GEMIN6 GEMIN7 GEMIN8 GGA2 GIGYF1 GLE1 GLI2 GLO1 GLRX3 GLYR1 GMPPB GNA13 GNB1 GOSR1 GOT1 GPR37L1 GPT2 GRB10 GRB14 GRB2 GRIN1 GRIN2A GRIN2B GRIP1 GRIPAP1 GRK5 GRM1 GRN GSAP GSK3A GSK3B GSN GSPT1 GSTK1 GSTP1 GTF2F1 GZMA HACE1 HADHA HAGH HAP1 HAUS1 HAUS2 HBEGF HDAC1 HDAC2 HDAC3 HDAC4 HDAC6 HDAC7 HEMGN HERC3 HERC6 HERPUD1 HEXB HEXIM1 HEYL HFE HGS HIBADH HIF1A HINT1 HIPK3 HLA-DRB1 HMGA2 HMGB1 HMGB3 HMGCR HMOX2 HNRNPA1 HNRNPA1L2 HNRNPA2B1 HNRNPAB HNRNPC HNRNPD HNRNPDL HNRNPH1 HNRNPH2 HNRNPH3 HNRNPK HNRNPL HNRNPR HNRNPU HNRNPUL1 HOOK3 HP HPCA HPCAL1 HR HRNR HSD17B10 HSD17B12 HSP90AA1 HSP90AB1 HSP90B1 HSPA13 HSPA1A HSPA4 HSPA5 HSPA6 HSPA8 HSPB1 HSPB2 HSPD1 HSPE1 HSPG2 HTR2B HTRA1 HTRA2 HTT HUS1 HUWE1 HYOU1 ICOS IDE IDH2 IDH3A IFI16 IFIT3 IFT122 IFT74 IFT88 IGF2R IGFBP7 IKBIP IKBKB IKBKE IKBKG IL32 IL6R IL6ST ILF2 ILF3 ILK ILKAP IMMP1L IMMP2L IMMT INPP5K INSIG1 INSIG2 INSR INVS IPO4 IPO9 IQCB1 IQGAP1 IQGAP2 IQGAP3 IRAK1 IRAK2 IRF3 IRF4 IRF7 IST1 ITCH ITGA1 ITGAM ITGB1 ITGB3 ITPR1 ITPR3 ITSN1 JADE1 JAK1 JAK3 JMJD1C JUN JUP KALRN KANK2 KARS1 KAT2B KAT5 KAT7 KAT8 KCND2 KCNE3 KCNIP3 KCNN1 KCTD17 KDM1A KDM2A KDM2B KDM3A KDM4A KDM4D KDM5B KDM6A KDR KEAP1 KHDRBS1 KHDRBS2 KHDRBS3 KHSRP KIF11 KIF14 KIF20A KIF23 KIF3A KIF3C KIF5A KIF5B KIFAP3 KLHL3 KLK3 KMO KMT2A KMT2B KMT2D KPNB1 KRAS KRT19 KRT20 KRTAP19-7 KRTAP5-9 L3MBTL1 LAMP1 LASP1 LATS2 LCAT LCK LCP1 LDHA LDHAL6A LDHAL6B LDHB LEF1 LGALS1 LGALS3 LIF LIFR LIMA1 LIPC LITAF LMAN1 LMNA LMNB1 LMNB2 LNX1 LOX LOXL4 LRIF1 LRIG1 LRP1 LRP4 LRP8 LRRC47 LRRC8A LRRK1 LRRK2 LSG1 LSM1 LSM12 LSM14A LSM2 LSM4 LUM LUZP1 MAD2L2 MAEL MAGEA11 MAGEB18 MAGEB2 MAGOH MALT1 MAP1B MAP1LC3A MAP1LC3B MAP1LC3C MAP2K5 MAP3K3 MAP3K5 MAP4K1 MAP4K2 MAPK1 MAPK11 MAPK12 MAPK13 MAPK14 MAPK3 MAPK6 MAPK8 MAPK9 MAPKAPK5 MAPRE1 MAPT MARCHF5 MARCHF7 MARCKSL1 MARK1 MARK2 MARK3 MARK4 MAT2A MATR3 MAVS MAX MAZ MBNL1 MCM2 MCM3 MCM4 MCM5 MCM6 MCPH1 MDC1 MDH2 MDM2 MED1 MED15 MED23 MED27 MED4 MEF2A MELK MEST METTL1 METTL14 MFN2 MGRN1 MIA3 MIB1 MIB2 MID1 MIF MLEC MLF1 MLF2 MLST8 MME MMGT1 MMP10 MMP14 MMP3 MMS19 MNDA MOB1B MORF4L1 MPST MRPL10 MRPL12 MRPL13 MRPL15 MRPL16 MRPL28 MRPL32 MRPL4 MRPL46 MRPS18B MRPS9 MT-ND2 MTDH MTHFD1 MTMR2 MTMR6 MTMR9 MTOR MTPN MUC1 MUSK MUTYH MXD1 MYBBP1A MYCBP MYH10 MYH11 MYH6 MYH9 MYL12A MYL6 MYO10 MYO6 MYOM2 NAA50 NACA NACA2 NACC1 NAIP NAP1L4 NAPA NASP NCAM1 NCAPH NCBP1 NCF2 NCK1 NCK2 NCKIPSD NCOA1 NCOA2 NCOA3 NCOA4 NCOA6 NCOR1 NCOR2 NCSTN NDC80 NDE1 NDEL1 NDN NDRG1 NDRG3 NDUFA11 NDUFA7 NDUFA9 NDUFAB1 NDUFS3 NDUFS6 NECTIN1 NEDD4 NEFH NEK1 NEK4 NELFCD NES NETO1 NEXN NF1 NFATC1 NFKB1 NFKBIA NFYC NGEF NGFR NGLY1 NHERF2 NID1 NIN NINL NIPA1 NIPBL NIPSNAP3A NIT2 NKIRAS2 NLK NLN NLRC4 NLRP3 NLRP4 NME1 NME2 NMT2 NOC4L NOD2 NONO NOP10 NOP56 NOS3 NOTCH1 NPHP1 NPLOC4 NPM1 NPTX1 NR0B1 NR0B2 NR2C1 NR2C2 NR4A1 NRG1 NRG2 NRP1 NRP2 NSD1 NSD2 NSF NSFL1C NSUN2 NTN1 NTRK1 NTRK2 NTRK3 NUB1 NUDC NUDT21 NUDT4 NUFIP1 NUFIP2 NUMA1 NUP107 NUP133 NUP153 NUP155 NUP35 NUP85 NUP93 NUP98 NUPR1 NXF1 NXF2 OAT OBSCN OFD1 OGDH OGG1 OGT OMA1 OPTN OS9 OSBPL3 OSBPL6 OSBPL8 OSBPL9 OTUB1 OTUD6B OTUD7B OTULIN OTX2 OXCT1 P4HB PA2G4 PABPC1 PABPC4 PABPN1 PACSIN1 PAFAH1B1 PAIP2 PAK6 PAPOLA PARK7 PARL PARP1 PARP10 PATZ1 PAWR PAX6 PBXIP1 PC PCBP1 PCBP2 PCMT1 PCNA PDAP1 PDCD6 PDCD6IP PDE4A PDE4DIP PDGFD PDHA1 PDHB PDIA3 PDIA4 PDIA6 PDPK1 PDS5A PEAK1 PELI1 PEPD PEX19 PEX5 PFDN2 PFKL PFN1 PGAP1 PGF PGK1 PGM3 PGRMC1 PHB1 PHF5A PHGDH PIAS1 PIAS4 PIK3R1 PIK3R2 PIN1 PINK1 PIR PITPNB PITPNM1 PITRM1 PITX3 PKM PKN1 PKP4 PLAA PLCD3 PLCG1 PLCG2 PLEKHG5 PLK1 PLS3 PLXND1 PML PNMA1 PNN PODXL2 POLD2 POLDIP2 POLN POLR2B POLR2E POLR2G PON1 PON2 PON3 POU1F1 POU2F1 POU4F1 PPA1 PPARG PPARGC1A PPIA PPIB PPIE PPIF PPIG PPIL1 PPM1A PPM1B PPM1F PPP1CA PPP1CC PPP2CA PPP2R1A PPP3CA PPP6R1 PPP6R3 PQBP1 PRDX1 PRDX2 PRDX3 PRDX4 PRDX5 PRDX6 PRKAB2 PRKACA PRKACB PRKCD PRKCE PRKCI PRKCSH PRKCZ PRKDC PRKG1 PRKN PRMT1 PRMT2 PRMT3 PRMT5 PRMT8 PRNP PRPF3 PRPF31 PRPF4 PRPF40A PRPF6 PRPF8 PRPH PRRC1 PRRC2A PRTG PSAP PSEN1 PSEN2 PSENEN PSMA1 PSMA2 PSMA3 PSMA4 PSMA5 PSMA6 PSMA7 PSMB1 PSMB2 PSMB4 PSMB5 PSMB6 PSMC1 PSMC2 PSMC3 PSMC4 PSMC5 PSMC6 PSMD1 PSMD11 PSMD14 PSMD2 PSMD4 PSMD6 PSMD9 PSME1 PSME2 PSME3 PSPH PTBP1 PTBP2 PTBP3 PTEN PTGDS PTGER4 PTGES3 PTK2 PTK2B PTMS PTPDC1 PTPN1 PTPN11 PTPN12 PTPN21 PTPN22 PTPN6 PTPN7 PTPRB PTPRD PTPRJ PTPRO PTPRR PTPRZ1 PVR PYCARD PYCR1 QKI RAB10 RAB11A RAB11B RAB14 RAB1A RAB1B RAB21 RAB25 RAB39B RAB5A RAB6A RAB7A RAB8A RAB9A RAC1 RACK1 RAD23A RAD51 RAD54L2 RAD9A RAI2 RAN RANBP1 RANBP2 RANBP9 RANGAP1 RAP1A RAP1B RAP1GDS1 RAPGEF1 RARA RASA1 RB1 RB1CC1 RBBP4 RBBP5 RBFOX1 RBFOX2 RBM14 RBM25 RBM26 RBM3 RBM39 RBM45 RBM48 RBM6 RBMS1 RBMX RBPJ RBPMS RC3H2 RCC1 RCHY1 RDH11 REL RELA REN REV1 RHBDD1 RHBDD2 RHOA RHOT1 RIC8A RIGI RIOK2 RMDN2 RNASE2 RND1 RND2 RND3 RNF103 RNF11 RNF115 RNF126 RNF128 RNF14 RNF157 RNF170 RNF185 RNF19A RNF20 RNF26 RNF31 RNF32 RNF4 RNF40 RNF41 RNF6 RNH1 RNPS1 RPA1 RPA2 RPA3 RPL27A RPL3 RPL30 RPL38 RPLP2 RPN2 RPS13 RPS15A RPS19BP1 RPS25 RPS27A RPS28 RPS6KA1 RPS6KA3 RPS6KB1 RPS6KB2 RPS7 RPTOR RRAGC RRBP1 RREB1 RRM2 RUNX1T1 RUVBL1 RUVBL2 RXRA RXRB RYR2 S100A11 S100A16 S100B SAE1 SAP18 SAR1A SARM1 SARNP SCAF4 SCD SCFD1 SCLT1 SCP2 SCUBE2 SDF4 SDHA SEC22B SEC23A SEH1L SELL SEM1 SEMA3A SEMA6A SEPTIN9 SERBP1 SERPINA1 SERPINH1 SERTAD3 SESN1 SESN2 SETD7 SETX SF1 SF3A2 SF3B1 SF3B6 SFPQ SFXN2 SGK1 SGSH SH2D1A SH2D2A SH3GL2 SH3GL3 SH3KBP1 SHB SHC1 SHOC2 SIGMAR1 SIK2 SIN3A SIRAL1 SIRT1 SIRT2 SIRT3 SIRT6 SKP1 SKP2 SLBP SLC1A2 SLC1A5 SLC25A3 SLC25A46 SLC31A1 SLC43A3 SLIT2 SLPI SMAD1 SMAD3 SMAD4 SMAD5 SMAD7 SMAD9 SMAP2 SMARCA2 SMARCA4 SMARCB1 SMARCC1 SMARCC2 SMARCD1 SMARCE1 SMC3 SMCR8 SMN1 SMN2 SMO SMURF1 SNAP23 SNAP25 SNAP29 SNCA SNCG SND1 SNRNP70 SNRPA SNRPB SNRPC SNRPD1 SNRPD2 SNRPD3 SNRPE SNRPF SNRPG SNTB2 SNUPN SNW1 SOAT1 SOCS3 SOD1 SOD2 SORL1 SORT1 SOX2 SOX5 SP1 SPARC SPAST SPCS3 SPECC1L SPG11 SPG7 SPI1 SPIN1 SPOP SPPL2B SPRED2 SPRTN SPTAN1 SPTBN1 SQSTM1 SRC SRCAP SREBF1 SREK1 SRI SRP19 SRP68 SRPK1 SRPK2 SRPRB SRR SRRM1 SRRM2 SRSF10 SRSF3 SRSF5 SS18L1 SSB SSBP1 SSR1 SSR3 SSR4 STAM STAM2 STAT3 STAU1 STK11 STK38L STMN1 STRAP STT3A STUB1 STX12 STX18 STX1A STX1B STX2 STX4 STX5 STX6 STX7 STXBP1 STXBP6 STYX SUMO1 SUMO2 SUMO3 SUN2 SUPT5H SUV39H1 SUV39H2 SV2A SVIL SVIP SYK SYN1 SYNCRIP SYNE1 SYNE2 SYT9 SYVN1 TAB1 TAB2 TAF15 TAGLN2 TAL1 TANK TARDBP TAT TAX1BP1 TBC1D15 TBC1D9B TBCA TBCB TBK1 TBKBP1 TBL3 TCERG1 TCF7L2 TCP10L TDG TDP1 TDP2 TDRD7 TERF1 TERF2 TF TFAP2C TFRC TGFB1I1 TGM2 TGOLN2 THBS1 THOP1 THRAP3 TIA1 TIAL1 TICAM1 TIGIT TIMM13 TIMMDC1 TJP2 TK1 TKT TLE1 TLE4 TLR3 TLR4 TLR9 TM7SF2 TM9SF4 TMCC2 TMCO1 TMED10 TMEM106B TMEM109 TMEM129 TMEM33 TMEM43 TMF1 TMOD1 TMOD2 TMOD3 TMPO TMSB10 TNF TNFAIP3 TNFRSF10A TNFRSF1A TNFRSF1B TNFRSF21 TNIK TNIP1 TNK2 TNKS2 TNPO1 TNS3 TOLLIP TOMM20 TOMM34 TOMM40 TOP1 TOX4 TP53 TP53BP1 TP53INP1 TPD52 TPI1 TPM1 TPM2 TPM3 TPM4 TPR TRA2B TRAF1 TRAF2 TRAF3 TRAF3IP2 TRAF5 TRAF6 TRAIP TRAK2 TRAP1 TREM2 TRIB3 TRIM11 TRIM13 TRIM16 TRIM21 TRIM23 TRIM24 TRIM26 TRIM27 TRIM28 TRIM29 TRIM5 TRIM50 TRIM55 TRIM63 TRIM67 TRIM68 TRIM9 TRIP13 TRMT2A TROAP TRPM7 TRPV1 TSC2 TSG101 TSHR TTBK1 TTC1 TTN TTR TUBA1A TUBA1C TUBA4A TUBB TUBB4A TUBB6 TUBG1 TUBGCP2 TWIST1 TXLNA TXLNB TXLNG TXN TXN2 TXNDC16 TXNIP TXNRD1 U2AF2 UBA2 UBAC2 UBAP2L UBC UBD UBE2A UBE2D1 UBE2D2 UBE2E1 UBE2I UBE2J1 UBE2K UBE2L3 UBE2M UBE2N UBE4B UBIAD1 UBL4A UBL7 UBQLN1 UBQLN2 UBR5 UBXN1 UBXN10 UBXN11 UBXN2A UBXN2B UBXN4 UBXN6 UBXN7 UBXN8 UCHL1 UFD1 UHRF2 ULK1 UNC119 UQCRFS1 UQCRQ USE1 USF2 USO1 USP10 USP13 USP14 USP2 USP26 USP34 USP54 USP7 USP8 UXT VAMP1 VAMP2 VAMP3 VAMP4 VAMP5 VAPA VAPB VASP VAT1 VBP1 VCF1 VCP VCPIP1 VCPKMT VDAC1 VDAC2 VDAC3 VDR VEGFA VEGFB VEGFC VHL VIM VPS16 VPS28 VPS35 VPS4B VPS50 VPS51 VPS52 VPS53 VPS54 VRK1 VTI1A VTI1B VTN WAC WASL WBP11 WBP4 WDFY3 WDR11 WDR18 WDR41 WDR44 WDR77 WDR81 WIPI1 WIZ WRAP53 WRN WWP1 XIAP XPNPEP1 XPO1 XPO6 XRCC1 XRCC5 XRCC6 XRN1 XRN2 YAP1 YBX1 YEATS4 YES1 YIF1A YME1L1 YOD1 YWHAB YWHAE YWHAG YWHAQ YWHAZ YY1 ZBTB16 ZBTB17 ZBTB32 ZBTB7A ZDHHC17 ZFAND1 ZFAND2B ZFAND5 ZFP36 ZFP64 ZFPL1 ZHX1 ZMAT3 ZMIZ1 ZMIZ2 ZMYM2 ZMYM3 ZNF212 ZNF302 ZNF318 ZNF326 ZNF398 ZNF431 ZNF451 ZNF512B ZNF746 ZW10 ZWINT
